Paper: PMC8976035
Source: Rummagene, which extracts columns of genes from supplementary tables. Genes are given as human symbols even where the study used another organism, and not in the table's order.

Column: 41401_2021_Article_728.nxml--HDAC
Caption: BIS has been reported as a pan-HDACi with IC50 of 0.095–0.22**1**  The IC50 of HDAC family inhibition of bisthianostat in vitroBISHDAC1HDAC2HDAC3HDAC4HDAC5HDAC6HDAC7HDAC8HDAC9HDAC10HDAC11
Genes (11): HDAC9, HDAC10, HDAC1, HDAC6, HDAC4, HDAC5, HDAC7, HDAC11, HDAC3, HDAC8, HDAC2
